Paper: PMC10754138 (part 1 of 2)
Gene lists read by software from the paper's tables and supplementary files (Rummagene). Names were converted to human gene symbols, whatever the organism studied; row order is not kept.

Column: ADVS-10-2303913-s005.xlsx-Table_S3a-Unnamed_5
Caption: cell type, showing both intraindividual and interindividual variabilities in cell proportions (Figure 1D,E, Figure **S3**)  Supplemental Table 3  Click here for additional data file
Genes (2143): DARS1 TIMM17A H2AC19 BIRC3 IGFBP7 CDC45 MATK WDR76 MDH1 RPL12 DUSP6 ELF1 MYO1F TRIR BCAT1 CPNE3 SLC30A1 SNRNP70 PSMA5 IFI6 DUSP2 FCRL6 ARHGEF3 KIF22 P4HB NABP1 IVNS1ABP XAF1 CDC6 SPON2 TSPO ARRDC1 BARD1 LSM3 GUSB DIAPH1 LEF1 AFAP1L2 BTN3A3 CENPA SNRNP25 ACD ARF4 TUBA1B APLP2 SNRPA1 ORAI1 RPS6 NCAPG EXOSC8 RORA NCOA7 CD63 KLRC3 AURKA PSMB6 ARF5 ATP5PB PUM3 UBC SLA IFNAR2 CYBC1 SERINC1 SF3B6 SH3BGRL TSPAN4 RPS16 MAGOH NCKAP1L ARL6IP6 RNPS1 CDCA5 PSME2 UBE2L6 CXCR1 HMMR NENF OSTM1 B4GALT1 CD44 NME3 LILRB1 HOPX EIF4G1 FANCI IL7R TNFRSF8 CBLB MCMBP PARK7 NAMPT IFIH1 STK17B FHL3 EBI3 LYST NCALD XBP1 HLA-DRB1 CCL5 LRRCC1 PIP4K2A CD37 EHD4 ZNF593 SAT1 RSAD2 PHB2 ZMAT4 RPS4X ETV7 STX11 RPS9 ARHGAP10 PLEKHG3 KLRG1 NME2 SREK1IP1 PTRHD1 PREX1 ACADVL TUBG1 ACTR3 RPS18 NDUFB2 TEX30 NCAPH GATD3 TOR3A SNRPA MGMT TNFSF14 CNPY3 CCDC167 SNRNP40 POLR3GL MEA1 CAPZA1 NASP NEMF H3-3B KNTC1 ITGA6 ANKRD28 CEP78 TOP2A AKR1C3 CAP1 CHCHD2 MDFIC CRBN CALM3 IL2RG ANXA2R SAMHD1 TMX4 ILF2 PTPRA TRA2B PPDPF CD52 RIGI LARP1 GADD45GIP1 ELOC RHOC ARPC2 SUMO3 MARCKSL1 S100A10 RGS2 ATP5F1E RPL28 HNRNPA2B1 PDCL3 RCC1 PARP9 RNF126 NSD2 UBA2 RPS15A STK17A RNF138 IFRD2 PSMB8 HSPA1B EGR1 SESN1 PRPF19 COX6A1 MCTP2 PLK1 SUPT16H PSMB9 GLG1 RBBP6 NCOA3 TRAP1 NPRL2 NDUFB11 RPS27 TP53I13 PNPT1 RCBTB2 PDIA6 CCNA2 PIK3R5 GSTP1 GNLY IER3IP1 RPIA HNRNPL RPL7 PNP ZCCHC17 PTP4A1 INPP4B TRIM25 EIF4B TBX21 TMEM140 ZNFX1 CCDC107 FYRD1 NINJ1 OSBPL5 TES ANXA6 H2AZ2 TAGLN2 NFKB1 GIMAP1 PRPF40A IL10RA REL GBP4 USP28 YEATS4 PLSCR1 GPR137B DBF4 PHF5A TGFB1 CD3E EI24 CYB561D2 BCL2 IL2RB TIPIN RAD51 RHBDF2 SF3B3 SERTAD1 RORB SLC29A1 RABAC1 CD200R1 HLA-DQB1 IL27RA CCR1 UBE2S ZWINT LIME1 MRPL57 LAP3 SAE1 ECT2 NAP1L4 MGAT5 DTL TUBB4B XCL2 TMEM160 NCF1 RILPL2 KIF23 PCIF1 LDLRAD4 GIMAP6 FAM111B CDK2AP2 RUVBL2 TXK TRAF5 ZBP1 SDHA PTPN6 TPM3 MCL1 TPST2 POMC PPP1R2 GPR171 NDUFA6 CENPH LMF2 ATP6V1G1 ALOX5AP NDC80 EIF2AK2 RPL36A CDKN1A SYAP1 ZNF800 PPA1 SLC44A2 BRCA1 OGT TRAPPC10 MRPL16 IRF7 ZAP70 HSD17B10 TIFA TMEM120A FGR H3-3A CHD9 PAK2 OTULIN RAD51AP1 JAK1 HLA-C TMEM71 TMEM14A PPP1R10 ARLN APMAP ITGAD STAT6 SHMT2 PIM2 HEXA MMP24OS LITAF PSMA7 ARRDC3 ASF1B RYR2 ITM2B TTF2 GTF3C1 POLD3 VPS37B CD274 SASH3 MLC1 HLA-E FBL VCX3A NME1 KIFC1 PTMS PDE4D MRPS24 ZBTB38 CAST TENT5C ADGRG5 FKBP8 RANBP1 FCRL3 COL6A2 IMPDH1 RASSF1 ANXA1 PLPP1 ALKBH7 NUMA1 EEF1G CENPK YWHAB TINF2 AGGF1 ITGB1BP1 LRRFIP1 PXMP2 MACROH2A1 S1PR1 EEF1E1 SORL1 GCNT1 UNC13D DYNLT1 PYCARD IL16 HIF1A RPL36 TMEM97 UBE2I HMGB1 JUND CTBP2 HELLS XRN1 CARD16 SET RPL26 RPL37 LACTB RPL41 SMC2 HLA-DPB1 NDUFS6 TFRC ITCH RPL29 FLT3LG PIK3R1 VPS26B ATM TGFBR1 LGR6 ARHGAP27 GTF2B TUBA4A BST2 CEP55 IFITM2 CMTM3 APOBEC3B SERP1 RAB5IF LPCAT1 POP7 ACYP1 UBE2F PHF19 TESC POP4 THEMIS2 RPL9 ARPC5 ZNF32 WDTC1 MCM10 IL21R COMMD6 RAD23A MAPK1 CDC25B PPM1K IL23R CDCA3 DCTPP1 TMED9 TMEM18 PRKACB SUN2 TUFM HERPUD1 SNX17 FTH1 UNG CCT2 HP1BP3 BRI3BP SHMT1 APEX1 VOPP1 FBXW5 CAPN2 RPLP1 ICAM3 CBX5 HLA-B NKG7 CSF1 ACAT2 TWF2 MCUB E2F1 RPL4 FAM241A GCHFR CIB1 LNPEP S1PR4 DSN1 PSMB2 JUNB ARPC4 MVP ARPC1B PSMD11 BTF3 GIMAP7 MCM5 LAMP1 CDKN2C STOML2 MCM3 TIGIT SLC25A39 CD99 KLF12 PCBP2 UCK2 NUB1 TCF7 GPR132 SRPRB SMC3 COA4 POLR1F TUBA1A NCR3 CCDC28B NPM1 SLAMF6 CD59 H2AX ARHGAP1 SMIM24 NFATC2 TERF1 DDX3X LDHB OASL GPR183 ODC1 CD38 NDUFAB1 CD226 RGS16 IFT25 DENND4C RAB11FIP5 RPLP0 FBXO5 MRPL3 ESCO2 EIF3F SKA2 CALR ACTB ADAM10 CENPF SPTSSB PAXX STAT4 MRPL37 IL18BP HIPK2 ATP5F1A HNRNPA3 SEPTIN6 SAMD3 SHISA5 CISD3 MYL6 DOK2 SYNE2 SH3GLB1 HLA-DPA1 MRPS26 STAP1 CLNK H3C2 NFATC3 RALGAPA1 RPL17 POLR2H STAT5A RPL39L STING1 NBPF26 RPL8 MMP23B ITPR1 HDDC2 NDUFB7 NCOR1 HSPB1 ANXA2 HNRNPU WDHD1 YPEL1 NUP210 CDKN3 RPL36AL SRP14 COX16 ARF6 GTF2I CALCOCO1 PRDX3 TCP1 CFLAR LRRC45 CDC42SE1 ELAVL1 HSD17B11 CD8A RPS3 GNAS RELB PATL2 UTP11 HOXB2 CALHM2 CD47 H1-3 PDE4B PPP1R15A CCNDBP1 FKBP1A IL18RAP PPIL1 CLIC3 MSH2 RTP4 TMEM123 LAG3 TNFRSF1A GSTO1 HNRNPA0 CHST12 RNF19A ILF3 PNO1 AKR7A2 SDCBP MCRIP1 ARF1 BOP1 DBNL RPL35 EVL PKM SUSD1 ITGB1 NAA38 ENPP4 CYBA FGD3 PCNA ENO1 KIF11 RPL7A MRPL17 VDAC2 PTAFR STMN1 CKAP2L RPL27 ING4 NR4A2 DGKD GNPTAB PNRC1 CCM2 GLRX5 MRPL51 MRE11 IGFBP4 FAM111A TOMM5 RPL30 RBBP8 TMX1 FLOT2 REEP4 SSBP3 FAM53B LTB IFI44L MRPL52 RPL13 PARP15 TFAM TMEM106C SKAP1 DNAJC9 MYL12B CDT1 GCSH POLE3 RRP1 DAZAP1 GZMM IL18R1 MYL12A SP100 TSC22D4 LAGE3 PPP4C HSPA6 CCDC6 PRDX2 EMP3 BCL2L1 PDIA3 PCBP1 TYROBP DDX3Y SEC11A DDIT4 SYTL1 ID2 RPS17 MAPRE2 RNF125 PGK1 SLC38A2 RBX1 GSN ACOT7 HPRT1 HMGN2 HPF1 UNC119 STK26 ABHD17A BRD2 CYCS SLC2A3 UCP2 ADGRE5 FASLG CHMP1B TENT5A EPSTI1 PCMTD1 RAN TRIM28 PRKCQ GAPDH PABPC1 COX8A EML4 RGCC SERPINB9 PPP1R14B RAC1 TAX1BP1 H2BC12 GTSE1 KLRD1 STAG3 CCT6A GK5 SDF4 MAP7D1 CHCHD3 SSB MRPL14 YES1 SRPK2 OAS3 CADM1 SEPTIN9 BEX2 XCL1 HLTF EGR2 EIF3G SNRPF POLK RHOF ELL2 MS4A1 CENPU LYRM4 TK1 FXYD5 CELF2 IL15RA SRP9 NDUFB6 NMUR1 N4BP1 ZEB2 RSU1 CORO1B EIF5B NUDT1 ITGA1 RPS2 PDE3B POLD4 LMAN1 ADCY7 HELZ2 NUCKS1 TRAFD1 MESD SRM RASGEF1B KPNB1 MT-ND1 DNAJB1 FANCD2 SYTL2 CDK6 ADA ATP8B4 SPOCK2 RPS12 HNRNPA1 THOC3 IRF4 THAP7 TNFAIP3 SNRPD1 LAMTOR2 ATP5MF ILK RPL5 SCP2 DUT TNF KDM6B PLEK ADAR VDAC3 PLP2 VRK1 FOS OXCT1 ORC6 RPL37A CLN6 GZMH CD82 GSPT1 CXCR3 FES GLRX CASP4 GLIPR2 ATG16L2 SDF2L1 INPP4A ITGB7 HSBP1 ERBIN CCT8 C1GALT1 RPL3 SSBP1 SOCS1 CIAO2A IL12RB1 LSP1 CYSTM1 GPSM3 ENTPD1 SLC25A1 ARHGDIA STAT1 RPL18A VAV3 EIF3H CEBPD DCTN3 GDI2 MTHFD2 CHAF1A HLA-DRB5 CHEK1 CRTAM ARL6IP5 PSMA3 FERMT3 CDCA8 HSPA5 PSMA1 MIEN1 WARS1 TOX2 CITED2 PSMD7 NCAPD2 TMOD3 SCML4 PSAP TIMELESS AKR1B1 DPYD CD300A PALLD DCK CHCHD10 KIF14 SH3BP5 ATP6AP2 TMEM107 NOLC1 SGO1 CD247 KCNA3 MT-ATP8 ANAPC11 UBE2C CTDSP1 CTNNAL1 UHMK1 KLF3 HACD3 RACGAP1 RAB24 CSDE1 ESD NUDT21 RPS19 ANKRD44 LYAR TTC38 EMC10 IRF2 ATP2A3 GGH CD244 ENDOD1 RAP1GAP2 CD86 CTSA BRIX1 ABTB2 OGFR TMPO EZH2 EEF1B2 AHCY EBP MSC TACC3 PPIH CDCA2 PIM3 ADAM8 SH3BP2 PCMT1 BCLAF1 SLC25A5 SLC1A7 ANP32E RPS7 SLC44A1 MRTO4 PFKFB3 RSL1D1 TMEM9B HIRIP3 OAS2 SH2D2A PRELID1 CNN2 TPX2 TOB2 HSP90B1 CEBPB AURKB MIB2 CCL4 FH YIF1A BIN2 ZFP36L2 SIPA1 APP TOMM40 SLC4A10 CKS1B CD53 SARAF SNRPB MAP3K8 MX2 PPIF NUP37 P2RY8 OTUB1 AOAH DDX21 CRIP1 TIMM13 TUBA1C CHST2 COX7B CDK4 H1-5 DAZAP2 SNRPE NLRC3 XRCC6 BAZ1A PTPN4 PRMT1 RFC2 PEPD PTGER2 MRPS15 LIMS1 TNIP3 PTGDR ACTR2 CDHR1 RNPEP NCOR2 RRP7A PLAC8 MCM4 E2F2 MRPL32 HACD4 GBP1 PILRB FLI1 IFIT3 C1QBP IL6ST MAGOHB COPRS PARVG PTPN12 LIMD2 MANF PPM1G SUSD3 RRM1 MRPL4 FAM107B ARL4C SFPQ LPP ARHGAP30 RALY SLC25A20 CCT4 LMNA PDCD5 LGALS1 AGK NUDC SSBP4 GBP2 KLRC1 NBPF14 PGAM1 CALCOCO2 IFIT1 PTPN18 CASP1 SRI HTRA2 RPL10A IER2 PRKDC CALM1 JMJD6 DDIT3 TMEM109 PRRC2C TMBIM6 GNAL NHERF1 LGALS3 FAM177A1 GLO1 ANKRD12 POLR2K PGD ABCF1 RNF149 GADD45B PKN1 NMI HMOX2 OLA1 STAT2 RPN1 PSMD8 NCAM1 NRM ARL6IP1 MTSS1 CNOT2 MMS22L FABP5 RNASEH2B CXCR2 EIF3A ADD3 DYNC2I2 TSTD1 SLC27A3 SLC25A6 PARP1 ATP1B1 NARF BATF3 BZW2 BATF PCLAF RRP9 RPL6 NCR1 FCER1G MRPL11 SP110 ATAD5 PARP12 STARD3NL YWHAE ALYREF CD74 ARHGAP15 NDUFB1 PTMA HSP90AB1 SF3B2 TNFRSF9 RASSF7 CHAF1B OAS1 CTSC IFNGR1 ATP6V0E1 LSM2 UBE2E3 TRIM22 TXNL4A RNF167 CAPG NFKBID TPGS2 CHORDC1 PAFAH1B3 EBNA1BP2 ICAM1 RPA1 NOP16 TBCC HLA-DQA1 HNRNPF HLA-F KLF2 POLD2 IFI35 SH2D1A ERH RGL4 SCAND1 IL2RA TNFSF4 CEP350 ZNF331 HSP90AA1 ETS1 PSMC3 NPM3 DHRS7 HINT1 AGTPBP1 EBPL FDFT1 RPS28 SLC75A1 ANXA7 SPC25 RAB37 ANP32B TUBB HSPD1 PRSS57 MT2A SAMSN1 EPC1 COX6C CD164 SF3B5 ISG20 RPL39 TFDP2 ATP5F1B WDR54 RASGRP2 CCND3 RPS11 DUSP5 SGK1 DBNDD2 COPS3 CNPPD1 RUVBL1 LCK RPL31 KIF15 NIN PHB1 JMJD1C UBE2T ACAP2 CRY1 SBK1 HAT1 BCL7C STXBP2 CD69 BTN3A2 MYO6 CCDC34 TECR LYN MTCH2 KLRB1 S100A11 RAB29 CDKN2A CRLF3 SPSB3 EIF4EBP2 KLF13 NDUFB3 RPA3 DLGAP5 RNF166 REPIN1 ECE1 GAB3 AAK1 UBE2N BTN3A1 TMEM35B VCAM1 RTRAF PML DYNLL1 LBR CARHSP1 TNFRSF1B CTSW STMP1 TSPAN14 RASSF4 CDC20 SMIM14 PPP1R9A IFRD1 CSF2 LAIR1 PDLIM2 STUB1 POLD1 RPA2 TCEAL8 IFNG DZIP3 ZC3HAV1 TPP1 AURKAIP1 SKIL LBH CLIC1 SMAP2 H2AC14 ARPC3 SYNGR2 TOPBP1 ADRB2 SNRPD2 SYNGR1 MAF RALGDS YBX1 CMPK2 ZNF296 UTRN KLF10 GMPS THEMIS RHOH HDAC2 CD6 MORC3 RPL11 RBM3 STK10 RACK1 BLOC1S1 NABP2 TXNDC17 BHLHE40 HLA-A ADSL TMIGD2 CD96 PAQR4 TOMM7 NACA PRNP GSAP PPP3CC RPL14 MIS18A CARD8 ACAA2 FCGR3A HERPUD2 BEX4 HSPE1 SCPEP1 MSH6 SLC12A8 MZT1 ATF3 RSRP1 GABARAP LLGL2 RGS3 TMEM14C GBP5 FBXO3 ECHS1 TXN CENPN NFKBIA SQLE TNIK LSM6 MZT2B PKMYT1 FGFBP2 UQCRC1 HMGN1 GLUD1 IMPDH2 STX8 PPIB AHNAK HNRNPC HSPH1 BTG3 RAP2B VIM ANP32A NDUFA2 ECI2 MAT2B ORMDL3 RPS15 VAMP5 ARHGAP9 TSC22D1 PYHIN1 MYO1G CYB5B TAF15 PHLDA1 UHRF1 PPP1R11 SEPTIN11 GNG2 MRPL15 CYRIB DBI NDUFV2 TBC1D10C DOCK11 RNASET2 PSMB10 LSM4 PPP2R5C PPIA CCT7 TNFRSF18 IER3 MAF1 JAZF1 BIN1 SAC3D1 SVIP CAPN12 NR4A1 KRT81 DEK NOP14 GIMAP2 RPL15 RFC4 SIRT2 ARHGEF1 H2AC25 CCDC88C RRM2 KIR2DL1 SFT2D1 HNRNPM TIMM10 MX1 IFI44 HNRNPR YPEL5 PARP10 TAP1 MRPS16 NONO DUSP23 YBX3 LAIR2 ETHE1 SRSF2 ASCL2 ITM2A CCT5 EIF2S1 TPM4 ZFP36 TC2N RBBP7 TSPAN32 PFDN2 AHR EOMES NRROS SHFL TROAP RFC5 TRAF1 TMEM14B SLC43A3 TAPBP UQCRH SIVA1 SSR4 COX5A PRSS23 RHOA ABI1 CYFIP2 MYOM2 BCO2 ISG15 YWHAH CDK2 ZNRD2 ZNF683 CCND2 IL12RB2 CLTA NUFIP2 POLR3K ADGRG1 HMGB2 RPS14 ME3 PPM1M PTP4A2 ZNF600 PTBP3 ABRACL TRPV2 SNU13 MGST3 RPS13 BCL2A1 KLRF2 DEPDC1B FYN FDPS FNDC3B RPS26 GTF3C6 FKBP4 PTGER4 EIF4E MYH9 CLSPN RIN3 PRR13 PRMT2 PSMG1 NIBAN1 CCL3 SYNCRIP VAMP8 ZBTB7A PRF1 CSRNP1 SPRY2 PDE7A MTPN ITGAL ARL6IP4 PLEKHA1 C18orf32 HDGF CD48 PPP1CA SERPINB6 MT-ND3 FCHSD2 RNF213 GRPEL1 NUCB1 C12orf57 FRMD4B GGA1 CPNE7 SGO2 HNRNPAB SF3A2 FAS RHOG SNX3 RGS19 SMAGP SLX9 CLEC2B TTC16 SLCO4C1 PRR5L MCM7 USP1 RBIS SUB1 CSK NUDT8 PRR5 LGALS9 ARHGAP45 CFL1 DTX3L PDLIM1 BUB1 IAH1 MT1X PSIP1 TGFBR3 EFHD2 SNX18 IKZF1 CD2 NUSAP1 TPI1 HCST STK4 CKAP2 PDCD4 CAMK4 PRKCB EIF3L S100A6 SRSF10 PRKCH GZMK ADD1 TMC8 SRSF5 PIMREG RPS29 KCNN4 RUNX3 COTL1 MCOLN2 SMARCA4 IFI27L1 TANK ETFB TSC22D3 MTHFD1L MZT2A SUPT4H1 HLA-DMA ARHGAP25 RNASEH2A TIPE2 DPM2 RBL2 WDR1 BSG EXOSC5 SELENOT PTPN7 ARRB2 ITM2C NOP58 ATP5MC1 PA2G4 LIG1 MRPL13 ABCE1 MRPS34 FCMR BAZ1B LPGAT1 OCIAD2 SPTBN1 HUWE1 GRAP2 TPMT HADH CDKN2D JUN GABARAPL1 ATP5PD HMGN3 CXXC5 CREBRF PRDX4 VCX2 FBXO6 NAP1L1 CDC42EP3 NOTCH2 COX17 CENPE NUCB2 USB1 CXCL13 LCP1 CASP8AP2 PDLIM7 RAP1A INPP5K TMSB10 TNIP1 CDCA4 GLA EIF5A IMP3 ZC3H12A PRC1 RGS10 DUSP1 DDX5 N4BP2L2 TOP1 TLE4 CLDND1 PSMB1 RGS1 MYBL1 ATP5F1C RBL1 MDH2 LDHA SEPTIN7 INSIG1 SH3BGRL3 TPT1 ZYX HMGA1 ITGB2 PTBP1 ASAH1 LMNB1 HMGCS1 DGKZ YPEL3 TIMCC EEF1A1 IQGAP2 PMAIP1 BCL3 TMBIM1 CCDC124 DENND4A DSTN AP2S1 UQCC2 SLIRP IQGAP1 CCDC69 ISOC2 PSMA2 AKNA WDR43 DPEP2 ABCG1 ABCB1 ARL5B MCM2 LAPTM5 KIF2C RPL23A EIF4A1 DNAJB6 GATA3 SELL HOXA10 RFC3 GPR65 TYMS MZB1 IFI16 LRR1 SNRPC PTPRC HSH2D DDX39A MAD2L2 TRAF3IP3 IFITM1 TXNIP AK2 PRDX1 CMC1 SERPINB1 MIS18BP1 DDX6 HNRNPLL BTG2 KIF20B ABI3 H2AZ1 DSCC1 MAD2L1 PARP8 ATP5MC3 PSAT1 KDM5A GZMB HAUS4 HMGB3 ATL3 NUTF2 CARD11 SOCS3 CKS2 APOBEC3H RPS6KA1 RECQL ZFP36L1 WASF2 ANXA5 KLRF1 ITGAM DDX60 STIP1 PRIM2 HPS1 ID3 ADISSP NUF2 RPS8 CYC1 WDR18 PRDM1 GNL2 CCR7 YRDC EED LSM5 SELENOW MLLT6 DIP2A CTSD HIGD2A H4C3 PTPN22 NFKB2 CCDC57 YWHAZ CD160 ATP5F1D KLRC2 JAK2 VDAC1 GINS2 PAICS RBMS1 S100A4 C11orf21 NUCLEOLIN GNB2 FOXP1 DECR1 RTN4 RAB8A LAMTOR4 ZNF493 EIF2S2 UBXN1 GRK6 PSMA4 LAT ALDOA H2AC13 GEM SAMD9L RASA3 S1PR5 RPS24 ATP5MC2 VEZF1 VMP1 KIR2DL3 SRRT PTTG1 TALDO1 MIF U2AF1 MKI67 NCAPG2 HIVEP1 LMAN2 AGTRAP SSRP1 XIAP MCM6 DHFR CST7 CAPZB ZBTB44 PALM2AKAP2 SUMO2 PHYKPL NFAT5 CD7 KLF6 BUB3 SNX10 SNRPG IL10 STK38 DKC1 STAT3 RPS23 UQCRFS1 TNFSF12 GGCT INPP5D PSMD1 VSIR TBCB TNFSF10 SYNE1 CCNB2 TAGAP SAT2 PSTPIP1 RPL24 USP18 TLE5 GNL3 CENPW RPL38 DAPK2 FLNA RPL18 LAT2 B2M TUBB2A RIPOR2 ARHGDIB FOXN3 DRAM1 BIRC5 POLR2E MND1 RNASEH2C SLC66A3 CXCL10 DENND2D DNPH1 RPS4Y1 GMFG APBB1IP APOBEC3C CDCA7 ZNF428 SIGIRR C1orf162 SRGN OPTN SRSF3 H1-2 CD83 MVD TKT SLFN5 INTS6 HLA-DRA PLEKHF1 RPLP2 JPT1 BRCA2 SNX6 TLN1 NSG1 UTS2 H2AJ SEC61B PSMB3 RAC2 HNRNPD SCAMP2 GLUL C19orf12 CLNS1A CAPN3 SEC11C TFDP1 KIR2DL4 NEU1 APOL6 TNFRSF14 CCT3 CACYBP IFITM3 NCAPH2 PSMB5 CLK1 SAMD9 MYLIP HSPA1A MED15 ASPM HERC5 FMNL1 CHMP5 IL32 CTSS PBK EIF1AX HVCN1 GMNN MTHFD1 SLC25A3 PPP2R5A ATP5PF MBP CLEC3B DDX17 UQCRQ SLC15A4 KIR3DL2 PNISR CORO1A PFN1 IPO5 DNMT1 SF3B4 RPS5 FBXO44 PTPRCAP KRT86 CYTH1 FAM53C SERBP1 RBBP4 PRDX6 TCERG1 FEN1 WAS UBE2V2 YWHAQ BTG1 MYBL2 CCNB1 LMBRD1 PPAT BOLA3 PHF11 EIF4A3 MAT2A PACS1 TCIRG1 ZNF276 RFC1 FAM3C RPSA CENPM CCL4L2 HSPA8 CCNI DTYMK DCXR LSM7 RNPEPL1 PLAAT4 IMP4 CDC42 ZFAND5 TCF19 ANXA11 LRIF1 LDLRAP1 NOL7 H1-4 SRSF9 RAB9A ATAD2 HAVCR2 ACTL6A CIP2A RAD21 CERCAM HCFC1R1 PELI1 NFKBIZ RPL22L1 GPR141 GPI CAPN1 HAGH CD79B GPX4 HPCAL1 WDR45 LY6E GIMAP4 MSN HELB POFUT4 RPL19 RWDD1 RASAL3 ANXA4 TMC6 CCL3L3 MGAT4A PRIM1 NHP2 CDK1 DEF6 ITGAX CDC40 FOSB CREM DDX60L TMEM59 GYG1 DNAJA1 ANKRD37 RPS21 RPL32 KPNA2 FCGR3B ICAM2 STX7 AREG H2AC6 LRP10 CCNH PIM1 PRCD CXCR4 SH2D1B CIAO1 BANF1 TBXAS1 SUZ12 GPATCH4 AP1M1 PITPNC1 POMP RPL35A SMC1A FBXL5 CD55 PDGFRB VASP NR4A3 RASSF5 NOP56 PIK3IP1 APBA2 PPP1R18 SLBP PSMA6 CSNK2B CIRBP TYMP SERF2 CST3 GTPBP4 RBM38 TNIP2 RAP1B KNL1 PLIN2 DUSP4 TMSB4X MYADM IFIT2 ITGB3BP PTGDS CYLD NDUFB9 TRANK1 CYB5A COXFA4L3 PXN UBA52 VCL TGIF1 CISH OSTF1 IGF2R GYPC SELPLG MYC DHRS3 SMS PEBP1 RAB4A RCSD1 KIR3DL1 CTBP1 SRPK1 PARP14 ACTG1 RNF130 XRCC5 SPN ABTB1 PYCR1 SIGLEC7 PGP MT1E NLRP1 FAM162A PTGES3 BCL11B FOXM1 RPL13A SLC27A2 TCF25 ATIC GALM CX3CR1 GNG5 RNASEK TIPARP ZNF267 PECAM1 C1orf21 KHDRBS1 SNRPD3 IDH2 RPS10 H4C8 SMC4 RTN3 ZBTB32 CBX3 EZR CFH

Column: ADVS-10-2303913-s005.xlsx-Table_S3b-Unnamed_5
Caption: cell type, showing both intraindividual and interindividual variabilities in cell proportions (Figure 1D,E, Figure **S3**)  Supplemental Table 3  Click here for additional data file
Genes (2297): MSL3 ASXL2 VAV3 NR4A3 TXNDC11 ARHGAP11A METRNL HSPD1 TXNIP DHRS4L2 VPS29 POP4 CDK5RAP2 H2AC17 FKBP4 CLEC11A RGS19 CHN1 WDR1 PPP2R1A OSTF1 PTGDS UBE2L6 BLM STAT1 HSP90AB1 SYAP1 WDR83OS CHD1 XRCC5 DCTPP1 GPX4 RPS27 MAP2K3 CMTM7 ANKRD28 SELL ARHGAP25 CD74 TIMM17A CAPZB OASL RALGDS SASH3 RPL4 BACH2 LTB ANKRD55 HOOK2 GRSF1 ODC1 RAD23A TSEN54 MAP1LC3A PARP14 HSPA1B SYPL1 PLAC8 NCAPG PSMD11 GLA LGALS1 MT-CO3 RPL36 BCL11B ABCB1 MDFIC CMC1 MEA1 RPS15A GSTK1 IFI27L1 WIPF1 TLN1 SLAMF6 MT-ND1 RFC3 CASP3 ARL6IP1 RPL26L1 CMTM6 MT1X CBX3 NT5C ITM2C NUDC DYNC2I2 ANAPC15 LEPROTL1 FAM3C ARHGAP30 MCM2 MAGOH LST1 DECR1 FCRL6 EIF6 DEPDC1B RPS6 RCAN3 MID1IP1 CCNE2 BCAT1 ATP5PB MT1F JOSD1 IFT25 PHLDA2 TMIGD2 HSPA14 MRPS34 H3-3A H1-10 FBXW5 ACTL6A FBLN7 ESCO2 PPDPF ETFB NR1D1 AKAP5 KIF5B SRSF10 TIMD4 CD320 CCT8 DNAJC7 UQCRH RNASEH2A STMN1 SCP2 CCDC88C CLDND1 NR4A2 TMEM70 GPR65 ITM2A MIS18BP1 MPC2 GINS2 PMCH RPA3 MYBL1 PLSCR1 KIF20A RAB8A SKAP1 RDH10 NDUFB7 H2AC16 PFN1 NCAPD2 MAML2 MRPL52 TOP1 CTLA4 FCER1G CLTB TTN RPS4Y1 DPP4 SYNGR2 ARL4D HYCC1 ASPM VIM SNX10 S1PR5 RSRC2 RGCC ZGRF1 CAST NELL2 EIF4G2 ARHGDIB PSMB6 HSBP1 CIMAP1B SLF1 ETV6 RFWD3 CYBC1 FKBP5 ADGRE5 POLA2 IGF2R RPSA SPAG9 NIBAN1 RPS23 ITGAM BARD1 SLC28A3 PPIB FABP5 GPI TSTD1 NENF CD4 RORA DDX5 MT1E TDG MYADM NDUFB6 STING1 HMGXB4 VIPR2 CKS2 GCHFR HSP90B1 THEM4 GZMA CHST7 NCOR2 ABCG1 TAGAP CX3CR1 CD244 LAYN OSER1 RPL35A PNP CEBPD NAPA IL2RA GRK6 MBP S1PR4 SAC3D1 SNRPC HELLS SPPL2A TGFBR1 MRPL22 NDUFB10 AIF1 TLE5 H2AZ2 CDT1 RPL10 KIF18A RELB TXNL4A RAP1GAP2 LRRN3 HM13 COX8A H1-3 LPAR6 RPL30 JUN CRTAM TRA2B ENSA PSMC3 POLR2L TMED10 ATP5MC1 CCM2 IKZF4 CCR10 NDC80 PACS1 MZT2A H2AJ PCMT1 HNRNPH1 LMNA USP1 PRELID1 AHR BHLHE40 CDCA5 COX7A2 TSPAN2 PXMP2 PNISR SH2D2A ABI1 GATA3 EEF1B2 TBCC DNAJB9 EIF3L CNOT2 EOLA2 HPGD C1QBP SLC4A10 PLCB1 SRSF4 AKAP13 VASP H3C2 DIAPH3 SF3B4 IDS ANKS1B RPS25 CDC45 CEP57 HSPA8 SPTBN1 MYCBP CD200 PRDX2 APMAP HADH MT-ND3 DDIT3 OXCT1 POLD3 POLQ PRKCA MALT1 SMARCA2 NFATC3 TPGS2 CSF1 SAE1 NFKBIZ PRF1 RPTOR ADAM19 CYC1 H2AC13 STX11 H4C3 RNASEH2C CYB5A DSN1 RALY SPN GTF2B ANXA7 CENPW VCL MYB TMEM204 KPNB1 CKAP2L TFPT COXFA4 SSNA1 SUMO3 NCAPH2 ZNF292 NDUFS8 RPS4X IFI44L EZH2 MDH1 CTSC ATP5F1E ARL6IP4 CORO1B PABPN1 HBS1L PARP15 CAP1 SUSD3 ERO1B HDGF AKIRIN1 MGST2 CDCA4 PRC1 ZFAND2A PRR13 RHOA RPL7A ERN1 GALM IDI1 SLC25A5 MSI2 SKA1 RFC5 RPLP0 ERCC1 CALHM2 SPON2 TRAM1 RPS21 GBP2 SMCO4 FMNL1 CAPN2 RAP2B THOC3 EIF4A3 SOD2 TOX KLRF1 ABI3 SSBP2 C11orf21 CD2BP2 SLC25A46 MCM6 RPL24 HAT1 ETV7 BATF EMC6 CNTRL FDFT1 HMGN3 GLRX5 RPS9 OXNAD1 MT-ND4L CD81 CISH ZNHIT1 HSPA1A CD3D IMPDH2 DNAJC1 LHFPL6 YIF1B KCNN4 NICOL1 FURIN STT3B CD84 ATAD5 ORC6 ZBTB38 RHBDD2 PRR5L RACK1 ARL6IP5 SMC3 NUDT1 IFI6 ARRDC2 HTATIP2 CYRIB MS4A6A NABP2 GPSM3 OTUB1 HSPA2 CNN2 SUMO2 SAMD3 LRRFIP1 CCR4 PRPF19 FEN1 DDB2 SFI1 RPL36A SH3BGRL3 HLA-DRB5 SPCS2 TAP1 AQP3 TNF CSNK2B CDV3 PYCARD HMGN1 PKM FNBP1 CGAS ZNF331 GTSE1 JAK3 CDK4 POMP IRF1 SHMT1 SH3BGRL ARHGDIA SEPTIN7 RAD54L NR3C1 KIF22 THRAP3 KCNA3 PSMA4 BUB3 PDE3B POLR2A UBXN4 PCNX2 PDLIM4 UQCR10 ATF3 SEPTIN11 TNFSF9 RBM42 SLTM AFTPH PTGDR ANLN AHSA1 GOLGA4 RBBP6 FBXO5 EPSTI1 DIP2A DSTN RPL37 CALR XBP1 PDE7B SMARCB1 ZEB2 CHORDC1 RAB37 NT5E DCK PHF19 RCSD1 MYL6 CEP78 ATXN1 VOPP1 CENPH TIMM23 TIMM8B SLAMF7 PLPP5 GCSAM SLC40A1 COPS3 HLA-DMB LIMA1 H1-5 HLA-C PA2G4 YPEL3 GK MTHFD2 CDCA2 TIMP1 CDC42EP3 SLC12A6 VCAM1 CITED2 SQSTM1 POU2F2 PFKFB3 MYDGF RASGRP2 ZYX GTF3C6 ITK ME1 PAF1 PAFAH1B3 LY6E FASLG IER3 KIF23 PLEKHO1 SUMO1 PRR5 MTUS1 TTC39C GMFG FANCD2 IKZF3 SSBP4 MCM7 LTA TBL1XR1 CTPS1 POLR2E PSMD13 CCDC107 PGLS STMP1 UBE2K RPS29 CSTB ATP5MF CANX RPL32 SLC1A4 NCDN NEK7 FOS ARPC2 TNFSF4 PPIH SELENOK BUD31 SH3YL1 ATP5PF FAS ATP6V0B AMD1 MAT2B ADRM1 TSC22D1 HNRNPU CD52 NIN RASSF1 POLR1D CRTC3 DENND2D TENT5C CCDC34 ASCL2 CARS1 SQLE IL2RG SLFN5 EXOSC9 ARPC1B H1-2 SYTL2 UBA52 IRAG2 IBTK DRAP1 HACD4 GLIPR2 BRCA2 NOP58 LSM7 UBE2E3 PSMA1 NOP53 CD27 TOB1 SYNCRIP CCR2 FOXP3 UHRF1 ITPR1 SNX9 UNC119 SPOCK2 CD38 JAKMIP1 CXCR4 WDR74 NHP2 DCXR UQCC2 FCRL3 GEM RNASEH2B HOPX HAUS8 DNAJB11 UBR7 EIF3I TUBB2A HBP1 PREX1 ZFAND5 BRD7 ADRB2 HIRIP3 NFATC2 STAM MAP1LC3B PDCD4 CDKN3 TGFB1 RER1 H3C3 TBX21 MZT1 TUBB POLR2K GALNT1 MT2A TERF2IP MCUB TFDP1 SMG1 ACTG1 NELFE BNIP3L PLK4 SLC3A2 LITAF NUF2 PHTF2 RPS8 TPM4 RPS27L ATP2A3 SNRPF CST7 IQGAP2 DYNLL1 KLF2 TBCB ARHGAP15 BAK1 ETF1 MRPL11 CD59 DTL NUFIP2 ATP5MG COX7C TNFAIP3 IFI35 PTP4A1 PTPRCAP CCNF ANP32B INCENP RRM2 FAM107B PSMB3 GPBP1 ACOT7 RNASET2 WARS1 UCP2 ITGB3BP ADGRG1 VDAC3 PRSS23 CLIC1 AKR1C3 LRBA TUBG1 PARP1 NRM CHST11 PI16 HIF1A MTHFD1 TRADD MCM4 JUNB NCF4 TNFRSF1B NCAPH MAN2A1 ATF4 PECAM1 ZAP70 ANKRD37 MACF1 CORO1A RUVBL2 DBI ACTR2 ZC3HAV1 MRPL27 ARL14EP CLN6 PMVK CD79A ANXA11 KLRG1 MPDU1 ALYREF MYL12B RAB11FIP1 CD8B IL2RB TNFSF10 CKAP2 PIK3IP1 NSD2 FCGR3A DONSON SIVA1 RAP1GDS1 BRCA1 HLA-F CD2 KIF14 NEIL3 PDCL3 C1orf162 TRPS1 AURKA SLC43A3 NAB1 HAPLN3 PDIA6 ODF2L AKIRIN2 RACGAP1 POU3F1 SMS RPS28 UBE2T NDUFV1 PBXIP1 HSPB1 FUT7 FIBP FAM111B GNG4 AFF4 ELF1 SMC2 MRPS6 ISG20 S100A10 LBH SCML1 EVI2B RPL31 EPHX2 PLIN2 LAP3 LIMS1 ARL5A RPL17 MIF SERF2 PSMB10 NUDT21 GSTO1 CD69 CD3G BTN3A2 HNRNPD SMDT1 UBC TMBIM6 RMI2 CD63 RBM3 SYTL1 ZWINT ANXA1 CDK1 EIF3E TYMS TBC1D4 EED MYC PCED1B PIK3R1 HS3ST3B1 HSPH1 SELPLG ARPC5L IMMT SSR3 PSMB1 MYL6B GLUL TPP1 PAQR4 TIFA RGS1 P2RY10 UBE2S F5 ARMH1 SET ASB2 RRP7A GYG1 VMP1 BCL2L1 FLNA SNRPD3 GSTP1 CD226 NOSIP ARRB2 CCT6A MLEC PPP2R5C TGFBR3 DNAJA1 IL10RA LIMD2 HERPUD1 TADA3 PHF5A CDC6 UBE2F NCAPD3 COX5B TMEM106C COX6B1 AFF3 ATP5IF1 RNF213 INPP1 PSIP1 BIN2 ABHD17A ETNK1 XPO1 VRK1 MIEN1 CDK2 PPP2R2B ADAM8 STK26 MAD2L2 A1BG HLA-DMA ADAM12 RPL11 ARHGEF3 PFKL CCR8 S100B LIME1 PGAM1 MCL1 PTPN18 PPP3CC HNRNPL TOGARAM1 RHOG TSPAN17 DDX3X ELOVL5 DDIT4 FKBP1A ARF4 SFPQ KLHL2 GABARAPL1 PSMB9 TPM3 CCDC18 SRA1 CDKN2C AKTIP PSMD8 LAPTM5 FXYD2 SEMA4A CHMP7 RNPEPL1 FAM184A ICOS ACYP1 NOP10 RRM1 RPS15 PON2 CSNK1D CCL3 PER1 CSRP1 ZNF600 RPS18 CARD16 UBA2 CRIP2 ZNRF1 INPP5F CHCHD2 FTH1 OIP5 DOK2 SIAH2 CD96 SYTL3 SPATS2L GUK1 MRPL37 TMEM50A GPCPD1 AOAH CCL3L3 S100A4 NDUFB11 GPR155 LAT RAD51 C21orf58 TIMM10 HNRNPF ZFP36 S100A11 TSPYL2 ITGAE DAPP1 ACTN1 RBM17 NRIP1 BRK1 RNASE6 USP15 MAGEH1 TAF10 PYHIN1 RAB5IF MYBL2 PCBP2 TC2N CTNNAL1 SUZ12 GLUD1 TCEA3 OSTC HJURP PLP2 H2BC12 SFT2D1 P2RY8 VDAC1 MCOLN2 ARPC5 NAA38 MZT2B ADK CENPF SH3BP5 RANGAP1 SGK1 BIRC3 STOM NRBP1 SMC4 CLEC2B ANXA4 DHRS7 NASP YEATS4 B2M PIN1 AP1M1 MTSS1 MYLIP PTPN11 NFE2L2 CCNB1 DTHD1 RABGAP1L TPR UBE2N PGM2L1 CAPZA1 KIF20B TMEM273 SNX17 EID1 TGIF1 TYMP IL21R CAMK4 PNPLA2 AHNAK ITGA6 DLGAP5 GNAI2 TSC22D2 MAZ ZNF706 ATP5F1B ITGA4 TSHZ2 NBEAL1 SMC1A FBL GPAA1 CKS1B CNIH1 FAM177A1 GMNN C12orf57 CD40LG DNAJB6 MYH9 SH2D1A HNRNPAB GBP1 UBB TESC TUBB4B EOMES FOXO1 RAB8B SLBP ATP1B3 NDUFA1 CCL4 GPR183 JAML RAB11A MYO1G ISG15 ARL6IP6 YBX1 ZDHHC12 CD82 PARP8 BCL2 RPL8 RANBP1 IRF2BP2 HLA-DPA1 REEP5 SNRPD1 RBM25 RHOC ERGIC3 SORL1 TMEM160 JOSD2 PPP4C ZC3H12A RPS12 PHLDA1 CENPM DNMT1 U2AF2 GADD45G AURKB CACYBP CHIC2 CSK LUC7L2 GYPC RLF TPT1 EIF2S3 CBFB GLS UBXN11 YWHAE ADSL HLA-DQA1 RPL34 ZNF296 RAP1B SLC9A9 USP46 S1PR1 SNRNP40 PUF60 APOBEC3G HERC5 ARF6 ACP5 LMAN1 VDR UQCRQ ALOX5AP PRDX3 COMMD4 ALKBH7 TMSB4X ADTRP LY96 ICAM2 RPL5 TAGLN2 CTHRC1 HLA-DRB1 SNRPA1 AFAP1L2 RTN4 PRPS2 NONO MYOM2 NDUFB2 CIB1 HP1BP3 H2AZ1 CNPY3 HSPA6 GRN SEPTIN6 MAPK1 NDUFB9 ZFP36L2 HDAC7 PXN TOP2A SNX18 GLRX3 CCDC6 LDLRAD4 C1orf21 NKG7 CTSD DNAJC9 NXT1 RPLP1 CALM2 ZNF683 SPC25 SAP18 GPRIN3 TCF25 TSPAN32 IL7R DNAJB1 CYBA LDLRAP1 CADM1 RSRP1 FEZ1 NUDT5 UBE2J1 PARPBP DTYMK APLP2 RAB29 ASCL1 CLEC2D HEXIM1 CYFIP2 NABP1 CFAP20 NAA50 CD28 CKLF CLIC3 PDE4D HSD17B10 FOSL2 HDDC2 SEC13 DUSP4 FANCG AHI1 BCL2L12 RPL9 GUSB TCEA1 MASTL SDF4 CIAO2A LBR TMEM109 SEC11A PSMA3 RPL12 TANK FAAH2 RPL6 SOD1 TMX1 SLC20A1 IER2 EIF4B TESPA1 PIK3R5 BANF1 RAC1 DENND10 CTSB GGA2 TFRC EGR1 GPR137B STN1 SPCS1 TOPBP1 RAN FTL CXCL13 NDUFA12 HCST MIDN KLRC3 TRAF1 CCR1 CCND3 SMAP2 UGP2 LY75 MAD2L1 CFL1 GAPDH ATP5MC2 NSG1 RMP64 WSB1 SARNP RPS3 CHEK1 CERK PHACTR2 HNRNPA1 ARAP2 DDX11 CCNB2 CYTIP STK10 PLEKHG3 IFI16 BST2 SMCHD1 TNIK SLA2 CNOT6L POLD1 ANXA5 CTSW HAVCR2 CD8A ELAVL1 CDCA3 LSP1 DPM2 SAMSN1 MX1 TMEM256 MT-CO1 PSMB8 ZNF267 ANTXR2 YWHAH OTULIN SC5D NACA LRR1 TNFSF8 RPS16 RASAL3 E2F1 SDF2L1 FBXO32 NUCLEOLIN PRDX6 YWHAQ SERPINH1 CDC25B YBEY GRAMD1A ST13 LTK GNG2 ACAT2 BMERB1 ZFP36L1 SSBP3 ZEB1 ITGB1 PTPRE XRCC6 EIF2S2 SPINT2 IGFLR1 RECQL4 ZBTB1 MAF ESYT1 RNPS1 BUB1 NFKBID RUNX2 BBLN PTP4A2 RPL7 TNFRSF4 CCDC141 CTCF CKAP5 CENPU PRR11 CTSA ARF5 NDUFA6 CHAF1A PCNA RPL38 RPL29 RPL22 RPL21 LDHA TUBA1C HINT2 SRRT NARF HLA-DRA DUSP16 PTBP1 HDAC1 ZC3H12D PSMA2 RNF130 HLA-A CREM TK1 LGALS3 ACAP1 EEF1G NDUFAF3 ATP5MC3 PLK1 PSMA6 CLK1 ENO1 DNPH1 SERTAD1 NEU1 AREG BCL3 TRAPPC1 MACROH2A1 POR PPP1CC SHISA5 CCL4L2 ID3 PMAIP1 RPL39 G6PD STIP1 LGALS9 FANCI SLC25A1 CCNG2 TSPAN5 SIPA1 MRPL13 RPL37A GTPBP8 DCTN3 MPG LMNB1 TLE4 KDSR PTPN13 ERP29 SMARCA4 TCF7 HLA-DPB1 IL6ST GK5 BCAS4 POLD2 VAMP8 FOSB TIMELESS RAB18 CCT3 COLQ CAV1 KDM6B RECQL PTGER4 SLC1A5 THADA COTL1 ARID5B PSMD14 GBP4 TIAM1 UNG PLAAT4 TIMM13 SCCPDH MARCHF3 MXD3 SGO2 SEC61G SNRPG SURF4 C12orf75 EEF2 PPP1CA ITGAL GMPS H2AX ID2 NME2 DCP2 BIRC5 CD83 RPS6KA1 CD44 SAT1 RPS13 DUT NAP1L4 IRF4 MED30 CIRBP NDUFC2 KIF2C MSH6 KNL1 TES SRSF3 KLRD1 PRDX1 RUNX3 CD248 CD247 ATM TGFBR2 TTK SUB1 RTN3 GPR171 GNA15 NAMPT TNIP1 P4HB NFKBIA RPL18 HMGB2 SLC2A3 RFC2 THEMIS SLC25A3 SLA ECT2 SYNE2 RPL13 MRPL18 NDUFV2 UFD1 TXK TRABD2A AIP TRNAU1AP ANAPC11 SLC25A6 ASXL1 CCR7 KLRC2 ATP8B4 TSC22D3 LRIF1 POC1A CDKN2D NFKBIB DUSP2 NDUFS2 TWF2 RAD21 PPM1G INSIG1 RASGRP1 SPCS3 CDK6 PDE4B LMAN2 DNAJC15 DHX36 PTPN7 PRKCH HSPE1 ATP5MK PTMS B3GNT2 RBBP8 E2F2 NCR3 CLSPN RHEB WNK1 CCNA2 CDK2AP2 CCDC167 SERINC5 KIF11 MCM10 TRAPPC2L PSMG2 SOCS1 RAD51AP1 SSRP1 LSM4 PRDM1 ZFYVE28 RNF214 NUP58 FXYD5 IL18RAP PDCD1 PRDM8 MT-ND2 MT-CO2 MTDH TEDC1 ARL4C ARHGAP11B ANKRD10 IL21 OPTN RBBP7 TOMM5 INTS6 RNF187 CAB39 KPNA2 SMIM43 HDIP1 BTG1 CENPA SLC27A2 GADD45A CD5 DDX24 BFAR SERPINB1 CYCS GBP5 LYAR PDE4DIP TBC1D10C DNAJC4 MICAL2 MDH2 RAB27A CEP55 CD200R1 KIAA0319L ABHD5 STIM1 WEE1 MAP2K2 RILPL2 CCR5 HMOX1 MCRIP1 ANXA2R FHIT SGO1 SHCBP1 RORC POP7 AGTRAP LSM2 RGS10 SDCBP MYO1F PTGDR2 BSG CISD3 IL16 SF3B2 LCP1 MSN HNRNPA3 SQOR FKBP11 BICDL1 OAS1 RFC4 DNAJC8 LAG3 MCTP2 FLT3LG CAPG PPP1R15A CFLAR ERH PAM TRAF3IP3 RPLP2 OAZ1 MRPL4 BLOC1S1 TXNDC17 PSMB7 NDUFA13 MND1 TXN HMGN2 PLAAT3 CDK17 SHMT2 GRINA NME1 CYTH4 KIFC1 FXYD6 SESN3 PSMC4 HNRNPLL EMP3 MRPS21 NFAT5 NDUFAB1 NDUFA2 NHERF1 CIP2A NFKB2 SUPT16H PPP4R2 LAX1 HSPA5 VSIR NAP1L1 TIPARP CCDC50 LAIR1 PSMC1 METTL8 PSMD7 TIGIT PSMB5 RNF19A C1orf35 UBE2D3 GIMAP1 CYSLTR1 ASF1B RPS14 SPAG5 EIF3A IFNGR1 SLAMF1 FKBP2 NFE2L3 PPP1R2 ICMT PCLAF UBE2L3 HLA-B RPN2 TCERG1 CXCL3 PTPN6 RBM38 GZMH RTRAF EPAS1 H2AC12 DIAPH1 COX6A1 ENC1 ACTN4 CDC14A MELK RPS3A E2F3 RAB1B SUN2 MCM5 RNF168 PDLIM7 NDUFS7 PITPNC1 GIMAP5 NSD3 H3-3B CEP152 MAPRE1 NMB LYST DDOST PPIA EFHD2 EGR2 CENPP EIF3H CCR6 DGKA PDAP1 TMEM123 GFOD1 ARID4B CDCA8 MATK STAT3 NUP37 ITGB2 RHOH PDCD5 SNX5 LRRC59 IFI27L2 RFTN1 PLEKHF1 GIMAP4 CHMP1B SRRM1 LMNB2 IFNG TMSB10 TAF15 AURKAIP1 KLRB1 CMC2 TAX1BP1 SATB1 TYROBP SLC75A1 HMCES RHOB SESTD1 HMGB3 PIM2 CPNE7 TKT TRAF3 SKA3 RAD51C EIF4E2 NFATC1 BAG3 BANP CDKN2AIP FDPS FGFR1 CDKN1A LSM3 PSMC5 HSPA4 SFMBT2 SARAF NPIPB5 PYM1 MRPS24 CAPNS1 XCL1 ANXA2 CD99 KLRC1 RASSF4 TMPO LIG1 MGAT4A FOXM1 FGR PTGER2 ANXA6 CD53 LPXN GRB2 JAK1 FAM111A CHD2 CCL5 WHRN TTF2 TNFRSF1A PIM3 PSMD2 BAZ1B NPM1 GOLGB1 RPS2 AK2 RBM8A IGFBP4 UQCRB STK17B PDIA3 RPL10A ATOX1 YPEL5 ATG3 STIL MAPKAPK3 ACTR3 POFUT4 TMED9 MT-ATP8 HLA-DQB1 NINJ2 SYNGR1 TOPORS PARK7 DYNLRB1 SKA2 BLVRA APOBEC3B CHST12 TROAP HMGA1 PATL2 NOP56 HCFC1R1 SF3A2 TUBA1B PPP1R10 STOML2 PBK CXXC5 HMMR KLF10 REL TNFRSF18 COX5A MAL SLC7A5 POLR2G PPIF VPS37B IQGAP1 RALGAPA1 RBPJ NDFIP1 AP2S1 LDHB BUD23 MMADHC LCK RAC2 CYB5B EBNA1BP2 ATP5ME GGH UBE2C CHD4 CPNE2 DNM2 PAK2 TOB2 TRAF5 RBX1 PPP1R16B FRMD4B MYL12A CBLB RPL22L1 PRDX5 EML4 WDHD1 NR4A1 PRRC2C MARCKSL1 GGCT LPCAT1 PTGES3 ELOC NUSAP1 SELENOH PSMA5 NUCKS1 IFRD1 S100A6 RPA1 RPL3 ARPC3 TNFRSF25 KLRK1 CD6 IFITM2 IL32 NCAPG2 IKZF2 SF3B6 STARD3NL NSA2 SEC61B ELOB TNFAIP8 PAXX SRSF7 SPTAN1 PTMA LTAP1 SRSF9 HNRNPR DZIP3 RPS10 CDKN1B TPST2 VCP H2AC20 EVI2A RPL28 HNRNPM GNPTAB NDUFS3 COX17 TACC3 MPP1 CEMIP2 CRIP1 ATP5MJ RBBP4 FXYD7 SNRNP25 MXD1 ATAD2 YWHAB H1-4 IFITM1 MAPRE2 SIRPG CDC123 CES1 NFATC2IP ATF7IP2 SEC14L1 H2AC14 RABL6 GNB2 TALDO1 SPC24 CASP1 DAZAP1 NDFIP2 PRKDC CHCHD5 OGT SERBP1 COX6C TRIP13 MKI67 PSMA7 CCT2 PRKCB DUSP5 GLIPR1 HNRNPA2B1 SCAMP2 SRGN FGFBP2 PNRC1 ALDOA DDX46 DEK F2R EIF5A ETHE1 ATP2B4 COPE APBA2 ACAA2 TRAT1 RGS2 MAP3K1 SNRPB RIPOR2 GSPT1 HNRNPC JMJD6 ATG7 BTNL8 MTPN PASK IL10 UQCR11 CD7 CDCA7 SSR4 PRMT2 TP53INP1 SOCS3 CDKN2A TMEM167A GNB4 AHCY STAG3 RPL36AL TNIP3 PAG1 ENTPD1 JPT1 RPS27A KLF3 EIF5 ROMO1 CBX5 FLI1 TLK1 ANP32A TNFRSF9 TTC38 DHFR SNAP47 ATP5F1C CTSH HPRT1 XCL2 EIF4EBP1 KIF15 RPS7 FAM53C PIP4K2A ITGB1BP1 BZW1 PSMB2 EBI3 SRP9 KIF4A RPL13A CSRNP1 CXCR3 NINJ1 EZR BRD2 APOBEC3C POLR3K PPA1 FUT8 PCF11 LAIR2 NUDT8 TPX2 KDELR2 FYN NXF1 EIF4E UBE2A PSTPIP1 ANP32E BAX WDR76 TOMM7 CCT5 CHI3L2 RNF167 IL6R YBX3 SYT11 TPI1 CD55 FOXP1 TUBA1A CARHSP1 PTPN4 SNRPE NUCB2 CISD2 TOX2 RAP1A LSM5 PAICS PLEK ITPRIP NDUFB1 ILF2 MRPS16 C11orf98 ZBTB16 POU2AF1 CIAO1 LILRB1 KRAS CENPE RABAC1 AP2M1 IRF7 ORAI1 ACTB RTKN2 PELI1 SRP14 UBE2I NCOA1 PTPRC GAB3 SYNE1 CARD8 PSME2 RPS24 RPL18A GABPB1 EIF4H IFNAR2 SIPA1L1 MAT2A PKMYT1 RPL19 NDUFB3 PPP1R18 SESN1 SEPTIN1 BEX3 TMEM14C EMC3 IER5 R3HDM4 UBE2B SIT1 ABLIM1 DBF4 TMEM154 MCM3 VPS25 HAUS4 PTTG1 SLC5A3 MRPL51 ST8SIA4 LEF1 ANKRD12 H2AC11 SEPTIN9 AKNA ZCRB1 ITGB7 GET3 ZNF367 COL9A2 PABPC1 HAUS1 PPP1R14B CALM1 PIMREG POM121C CTDSP1 TEX30 RABEP1 NDUFS6 USP28 STK17A GIMAP7 KDM5B UQCRFS1 TMEM59 RPS26 GLRX BTG3 FCMR GNG5 MTFR2 IDH2 AP3S1 DGKZ SLC38A2 RPL39L MYCBP2 TPD52 ZC3H7A RBKS RESF1 EXOSC8 SKIL CXCR6 TIMMDC1 IL12RB2 PIK3AP1 NUTF2 RPS5 ILF3 CDC20 SNRPA TRAFD1 PGK1 GADD45B PLK3 MAP3K8 DDX39A CD300A BRI3BP RBL2 HMGB1 TCP1 EBP LSR IFITM3 E2F8 NPDC1 PSMD1 TRIM26 SEC11C KHDRBS1 KLF6 BTG2 GZMM EWSR1 DUSP1 SRSF2 CLTA EEF1A1 SERP2 ATP6V0C SAMHD1 TUBA4A DSCC1 GZMK CALM3 PTPN22 PARVG PXK ARF1 MTCH2 FUS ARID5A EIF1 WDR54 BUB1B ETS1 KAT6B HSP90AA1 CENPK FYB1 DYNC1H1 CRELD2 ICAM1 CENPN RPL14 STARD7 RNASEK TCF19 SERPINB9 INPP4B GZMB ARHGEF39 GNLY UQCRC1 NDUFA11 BTLA
